Paper: PMC12381114
Source: Rummagene, which extracts columns of genes from supplementary tables. Genes are given as human symbols even where the study used another organism, and not in the table's order.

Column: 41598_2025_Article_16789.nxml-Table_1-Target_gene
Genes (9): GAPDH, ZEB2, MYC, ZEB1, MMP2, NFKB1, AKT1, NFKB2, CCND1
